Paper: PMC9809938
Gene lists read by software from the paper's tables and supplementary files (Rummagene). Names were converted to human gene symbols, whatever the organism studied; row order is not kept.

Column: KAUP_19_2067383.nxml--GENES
Caption: examples of pathways, genes and diseases associated with both cilia abnormalities and autophagic defects (**Table 4**)  Ciliary- and autophagy-associated genes and human diseasesOFD1Oral-facial-digital syndrome 1 (OFD1)Primary ciliary dyskinesiaRetinitis pigmentosa 23 (RP23)Simpson-Golabi-Behmel syndrome type 2 (SGBS2)PKD1PKD2MTORSmith-Kingsmore syndromeTSC1TSC2INPP5EOCRL1FLCN
Genes (9): OFD1, PKD1, MTOR, INPP5E, TSC1, TSC2, PKD2, FLCN, OCRL
